Paper: PMC7417534
Gene lists read by software from the paper's tables and supplementary files (Rummagene). Names were converted to human gene symbols, whatever the organism studied; row order is not kept.

Column: 41598_2020_Article_70400.nxml--Isoform_in_HLMs
Caption: 95% confidence intervals from eight-point concentration–response curves (Fig. 3) were listed in the Table **1**  Inhibitory effects of DPTM on CYP isoforms in RLMs and HLMsCYP1A2CYP2D6CYP2E1CYP2C9CYP3A4
Genes (5): CYP1A2 CYP2C9 CYP2D6 CYP2E1 CYP3A4
